Source: Rummagene, which extracts columns of genes from supplementary tables. Genes are given as human symbols even where the study used another organism, and not in the table's order.

Genes (10): F5 F8 F11 F10 F3 F9 F12 F2 F7 ATP5PF
Column: rsos190669supp3.docx-0-Fragment_No; rsos190669supp3.docx-1-Fragment_No
Caption: Additional file 3. Primers used for the amplification and sequencing of the mitochondrial genomes of Gammarus pisinnus and Gammarus lacustris

Paper: PMC7029888
